Gene lists read by software from the paper's tables and supplementary files (Rummagene). Names were converted to human gene symbols, whatever the organism studied; row order is not kept.

Genes (2077): SEC23A MPC1 DNM1L PSMB2 LYPLAL1 DDX5 FUBP1 TFG IDH1 ACP6 KYNU ATAD1 ITGB1 XPNPEP1 ALDH1B1 PDK3 USO1 ZSCAN18 DPYSL3 GDI2 ITIH1 GYG1 IVNS1ABP DNAJC19 BLMH CPT1B IQGAP1 PRMT5 GPD1L CCDC90B ABLIM3 SPAG9 EIF3L CTNNA1 HIGD1A LPCAT3 LRRC59 COPB1 RAP1A EIF3D KCTD12 DDX21 ISCA2 CROCC MRPS14 GCDH LRRFIP2 PGAM2 CSNK1A1 POLDIP3 EIF3I SWAP70 LAMB2 AKR1B10 PIR GIMAP4 COQ6 FKBP2 CYB5R3 MLEC TPM2 PYGL XRCC6 MCCC1 COLGALT1 NUP210 RPN2 RPS21 PSMB1 COQ3 CDC37 L1CAM PRDX4 UBXN1 ACTA1 TOP1 CCDC127 STRAP EIF1 NDUFA11 PSMA2 UQCR11 SEPTIN7 BASP1 MRPL38 MAP2K3 ACTN2 PLAA MAVS PGRMC1 RAB5A MYL12A ORM1 U2AF1 DCXR AK3 PCCA MRPL19 PEPD RDH14 NDUFC2 TMOD3 SPTAN1 FARSA HNRNPR RPL4 PSMD4 RPS9 PLOD3 ATP5ME TMSB4X PPP1CA SYNPO2L ATP1B1 GEMIN5 NUDT16 CYCS MAPK1 RPL22 ILF3 CBX5 CHMP4B SF3B1 ACOT13 RPL18 EIF4B PSMB4 EIF2B2 CPSF7 S100A9 PGAM1 NIBAN2 RRM1 IPO5 GFPT2 ECHS1 RAB5B MRPL24 SERPINE2 RPS19 SAMHD1 CAV3 COPZ1 ACAD11 MT-ND3 HAT1 RAB7A MB LAMA5 VWA8 PLPBP TST RBM8A PDP1 ARF1 ACADSB MPC2 IARS2 FKBP1A MRPS31 UQCRB CUL4A MYLK UQCRC1 ACTG1 WARS1 ABCF2 C1QC ANXA7 BAG2 SMC3 ELOB KRT5 AKAP1 HUWE1 SRP72 BGN DNAJB11 RSU1 RPLP1 AHNAK ACTR2 CRAT RPL38 TSG101 TRIM72 SNRNP200 NDUFB8 TFAM TSR1 RPL26 NAPA ETFB TCOF1 ASAH1 PDLIM1 ABCF1 PABPC1 PTGIS H2BC12 HYOU1 DDT RPL13A DHRS4 CALM3 MRPL16 SUCLG2 SFXN1 PRKAR2A MESD TTBK2 LAMP2 SRM GPT2 DARS2 MRPL50 MRPL57 USP39 PPT1 CAPN1 MTHFD1 DDX1 PPIF MGST1 TPD52L2 CTBP2 PSMC3 SNRPA1 HSPA12A MAP1B AK1 OPA1 KYAT3 ZYX ACAD9 PRKAR1A MYO18A AKR1D1 COQ9 D2HGDH XRCC5 ATP6V1E1 FHOD3 MFGE8 PFN2 S100A4 PROCR ZNF207 HMGCL RPS6 TMX2 ATP5F1A SEC31A PHGDH NAP1L4 CHCHD7 MRRF LCP1 ATP1B3 TMEM14B TOMM34 FMC1-LUC7L2 TCAP RPS2 VPS26A CYB5A CBX3 ACADVL ANK2 USP7 SCARB2 FUS MARCKS MVP LAMB1 SERPINB6 CDIPT APOH S100P MAPK14 HTRA2 HLA-DRB1 PC SH3GLB2 SLC25A6 ITIH3 SVIL STAT3 TMEM205 BCL2L2-PABPN1 TALDO1 RAB3A RPS27 STK25 NPEPPS P4HA1 ERLN PTGR3 TPT1 PKP2 PLIN5 HNRNPH3 CYRIB PRKAG1 LIMCH1 CHN1 PARS2 TUBA4A BCKDK MRPL13 POGLUT1 ARHGDIB CUL1 HRC OTUB1 RPLP0 TNXB RPL35 PGM1 AHCYL1 RHOA NCEH1 RCC2 NDUFA5 MIX23 ALYREF NDUFC1 RBM39 ANXA6 PDAP1 ACOX1 PAPSS2 HNRNPC TNPO1 SCAMP3 MMRN2 DDX3X ATP5IF1 AXDND1 BUD31 TTN PSMA3 RMDN1 AGT RPS15A HSPB3 LANCL1 HDHD3 ART3 CAV1 SNRPB BTK MRPL37 MT-CO2 IVD HDHD5 M6PR PELO UBE2L3 BCS1L SRP9 MRPL4 ATP2B4 PYGM SDHD MRPS25 TIMM50 SNX9 MRPL46 SH3GL1 SOD1 NDUFB10 MXRA7 PECAM1 EIF3A PRKACG NAE1 MYL4 LYPLA1 MRPL33 DYNC1I2 DIABLO ASPN TMOD1 SAR1B DYNLRB2 SORBS1 CARHSP1 RAE1 RPS3A JUP PPOX CAVIN1 JAGN1 RAB21 SSB MACF1 TNNI1 HSPD1 ACAT1 OBSCN RUFY1 IDH3B NOL3 PMPCA ALDH1L1 ALDH2 RPL28 APRT TMT1A DNAJA2 SF3B3 SPCS3 CHTOP SLC16A7 PRDX6 PICALM COX8A EIF3H TUBB4A SYNPO2 RNPEP AKAP12 EIF4A2 CALD1 NUDT21 PRPF19 MRPL44 TNNT3 TMEM109 MTFR1L SCP2 MYH2 EEF1E1 TAX1BP3 FERMT2 MAT2B PRDX1 MSH6 AGRN CAPN2 PPP2R2A HMGB1 SUCLA2 CMA1 CISD1 OLA1 CLU DES PALLD PUM3 AASS DDB1 DCN KLHL41 ACSS3 LAP3 TINAGL1 IMPDH2 EIF2S2 AIMP1 ETFDH RBM14 SLK ATP5F1C DDAH2 TRIM25 CYBRD1 HACD3 LMNB1 CRYZ SCRN1 S100A13 ROMO1 ADD3 MRPL17 SNRNP70 GSTK1 SLC25A10 COPG1 AGPAT3 G3BP1 MCM3 SCRN3 CAVIN2 TAGLN2 CARS1 LIMA1 COL6A3 SYNJ2BP SNX5 MYOM3 TANGO2 GLUL GBP2 SERPING1 GPD2 CBR3 ATP5PF LAMTOR5 VAT1 SCPEP1 PHB1 MAP4 PLOD1 COQ7 TIMCC GPX3 GRHPR ARL6IP5 SARNP SND1 CD44 NDUFAF3 ELOVL1 PPP2R1A EIF3K GCN1 SLC16A3 XYLT1 SPARCL1 NNMT APEH RCC1 RPS5 MLF1 NDUFA2 HP PDK4 PSAT1 HBA1 OSGEP TWF2 MYH13 TUBB4B XPO5 LAMA2 MRPL2 CMC4 RTTN ARL3 HDGFL2 UBE2I CLIC4 DDOST LMAN1 EMC2 POLR2M CSNK2A1 EEF1A2 DLST PFN1 GLO1 MRPL30 NEXN SLC8A1 ALB SELENBP1 HACL2 SLC2A1 SUN2 PSMD11 MYADM PET100 PFKP HNRNPL NDUFV2 RRAD NPM3 ADRM1 IPO7 FABP5 ASNS CLIC1 OSTF1 PCF11 RPS14 SSR3 NTN4 BDH1 DHX15 ADH5 DSC2 TJP1 RNH1 SPRYD4 H2AX BLVRB MCTS1 ITGA7 GALK1 GGCT FTH1 COPS3 FEN1 TMEM11 MT-ND4 ATP2A1 SDCBP CAPZA2 SAA1 GTPBP4 ITGA5 TLN1 CALR HCCS MSI2 CDC42 RAB12 PLIN4 GMNN COA6 DDX19B SRSF1 NOSTRIN PLIN2 EEF1G SLC20A2 TPP2 CPPED1 HARS2 MAP3K20 GSTO1 NUDC IDH3A EIF4E GSTP1 PLS3 RIDA TPM4 MRPS18B NOP2 AHSG ENG ACTL6A EML4 RRAS NME2 SERPINB9 RALA CYC1 EEF1D CAND1 CTSB THUMPD1 HSPA8 TMED9 PSPC1 NPTN KPNA4 NDUFAF2 RANBP3 MPST RPL27 CRABP2 PDE1C GTF2I PTMS SLC12A7 MRPS30 STT3A CORO1A ACOT11 ATP5F1B PDHX ALDH18A1 TNNI3 EIF4A1 HOMER1 AQP1 ELAVL1 TKT UBA6 NMRAL1 HSPB8 ARPC4 PECR MTX1 SMC1A QDPR ARPC2 LDHD TMPO S100A10 GSS ANKRD1 EPB41L3 SRPRB LGALS1 CTNNB1 EIF3F KLKB1 MAOB HNRNPA0 PCMT1 NDUFA8 FKBP3 ATP6V0A1 SAE1 EIF3J ABCA8 EMD MRS2 GATD3 MRPS27 FBL LMAN2 H1-3 EPHX2 HADHA KARS1 ACTR10 ADPRHL1 USP5 UBA3 RRAGC SH3BGR DENR ATP1A2 ABCB8 TSFM SARS2 SYNGR2 NNT UBE2K DSP BCAP29 RPL23 RO60 SRA1 FLOT2 CFL2 DDX17 UQCC5 PDXK GPS1 SLC25A12 PPP1R7 CLGN EPDR1 PPME1 MT-ND1 MRPS9 C7 PGD SF3A3 B2M COQ4 PTPN11 ARHGEF19 VPS29 BTF3L4 NDUFB7 SLMAP ACSL4 TMEM33 TF FLNB YTHDF3 LAMTOR1 ACY1 RPL14 VPS28 MRPL39 MYO1E LUC7L3 SLC38A2 BANF1 PIWIL2 MRPS23 MRPL43 UBE2M RBBP7 NONO SNF8 ISCU ZMPSTE24 NQO1 FUT8 S100A6 MAGOHB PLGRKT COL6A2 CNN3 CS OSBP SYPL1 ALDH6A1 CLPX SHMT2 ASPH NUCB1 VDAC1 SRRM2 FAHD1 CHCHD3 PTCD3 STAU1 CA4 TUBA1C KGD4 STIP1 PES1 HSP90AA1 MSRB3 TXNDC17 SNTA1 MRPL48 ABLIM1 PPP1R12C COXFA4 LMOD1 SYNE2 TRIM55 MRPL21 HDGFL3 ADHFE1 SH3BP5L ALDH4A1 SKP1 PRKG1 TPPP3 PSMC5 EIF6 TNNC1 S100A8 HSD17B11 UTRN TMLHE ACTC1 TTR REEP5 CYB5B PSMA6 EIF4EBP2 SERPINB1 ARHGDIA BZW1 SLC39A7 PSMA4 RPA2 RPL18A LGALS3BP PMPCB OSBPL1A LARS2 DNAJB2 PTRH2 HEBP1 PAIP2 BCAS2 G3BP2 AOC3 LNPEP EPB41L2 MEMO1 CKM PKIA OXCT1 HK2 PURA TMEM182 EFHD1 CISD2 ACYP1 GALM PDHA1 RPS8 HMGN4 TMEM126B FLII NUTF2 TMEM70 VIM ATP5F1E PSIP1 CDC5L COQ8A RAD23A KRT1 SEC22B GPT PRPS1 CALU CDH2 MYH3 FAHD2B UBA52 TGFBI SH3BGRL FN1 FASTKD4 RYR2 SRP54 CSRP1 RAB11B TMED5 ACLY LMOD2 SRP19 GALNTL6 FRZB TFRC RAB10 VWF PSMB5 SIRT5 SYN2 GPD1 FLOT1 MAGEB2 VCAN KLC1 CTSZ SUCLG1 SPR TMEM65 VDAC2 AMT YARS1 CYFIP2 GATM ETF1 UXS1 PIPOX HINT2 NID2 STX7 CAP1 PALM2AKAP2 ACSL1 MICOS13 MCM5 MRPL1 GFAP C5 NDUFS7 F13A1 SBDS SEC63 DBN1 SRSF7 SMPX TPD52 DHTKD1 GAPDH EIF3B CIRBP DPT CD74 BSG APMAP CRIP2 AAK1 CLIC5 ATP6V1A NDUFB1 HINT3 NDUFS3 PSMD13 RAB6A PHKG1 PSMB6 HK1 NXN RBBP4 DLAT IPO9 MCM2 NARS2 FYCO1 PACSIN2 PUDP AP1G1 EDF1 TPR CSRP2 NAA10 CCT8 CMPK1 ABHD10 YBX1 YKT6 HIKESHI LRRC47 SLC1A5 PSMC1 TMEM258 HSP90B1 RPL8 ECSIT BRIX1 MICOS10 LTBP4 PFKM CDK1 COL6A1 RAN SERPINA3 BAG6 MRPS7 EEF2 RDH13 LONP1 SLC41A3 KPNA2 CA1 PPIA EHD4 FDXR SIRT2 FMOD MTARC2 RACK1 FTL TMC3 NIT2 MRPL3 PRDX5 FGG MRPL11 IGBP1 BLM PRELP MYH6 VLDLR SRP14 APEX1 MKNK1 APOOL HP1BP3 TUBB2B TMEM126A ACSS2 EARS2 LUM EMC1 ATP1A3 SLC16A1 SFXN3 TPBG PABPC4 LMO7 WASHC4 FLNA FLNC DAP3 NDUFAF6 DAD1 PDHB ALDH9A1 ANXA2 TXNRD1 CHID1 MCCC2 CAT PSME2 UGP2 EIF4H SNRPD3 KANK2 TRIR H3C15 MYH10 APP TNNT2 PLIN1 JPT1 MRPL45 VAPA PSMD3 EIF2S1 RYR3 CLTC VCL PRDX2 NID1 METAP2 ETHE1 NAA50 ACACB APOE MTAP DSG2 KTN1 MYL3 PAIP1 GGT5 C3 CLINT1 HDLBP PSMD6 SLC25A11 SLC25A5 EHD2 KNG1 CSE1L NMT1 PAFAH1B2 HSBP1 SQSTM1 LTBP2 KRT9 RUVBL1 H1-10 ANKRD2 FITM2 CASQ2 SEC13 PPP1CB NDUFA12 CSRP3 PDLIM3 MFAP4 NDUFB5 COPS5 SLC25A13 NDRG1 COA3 AGPAT1 SNRPC KLHL31 ARHGAP1 NUP205 ILK NFU1 ESYT2 CCT6A SYNCRIP NUDT9 MCM6 PA2G4 BZW2 NOLC1 CRK TRMT112 LRSAM1 SFN TPP1 CSTB HDGF MYL6 RPS16 GAB4 EFEMP1 CAV2 DNAJB4 PDK2 DHRS7C ATP5F1D PEF1 ATP5PB DYNLRB1 SFPQ SRPRA OLFML1 TECR NUCKS1 VAMP3 LRPPRC HIGD2A PARVA COPA FKBP5 EFHD2 NES CCT4 MT-ATP6 RPS10 ST13 SNX3 SDHC RANBP1 TLN2 SKIC8 TXNL1 RPL13 MMUT UGGT1 SMARCA5 MATR3 COQ5 TGFB1I1 DDX46 MYOF SF3B5 HSPA1B PREP RPS24 STOM SEPTIN2 AHSA1 NDUFA9 APOA1 MYOZ1 PPP1R2 COL14A1 MGST3 DARS1 DBT ALDOA TRA2A MACROH2A1 HNRNPUL2 AKR7A2 GPC1 RHEB TSN PPP6C MYL7 AP2B1 BCKDHB HEBP2 H2AZ2 ALAD HDAC2 LDB3 ISOC2 PDLIM7 DMAC2 PRDX3 RAP1B NIPSNAP3A AHCY GPHN SLC2A4 CCT5 RAB1A DPYSL2 LDHA ENO1 GET3 FAF2 SET PPP3CA TMEM120A ARIH1 GPX1 FKBP4 ILF2 ARPC1B TOMM70 ACSL3 RPS7 TGM2 RPL24 BCAP31 KIF5B CHP1 RAB14 RPSA MYL6B ABCD1 ARPC5 SRSF3 DHRS7B DECR1 UBE2V2 MYH14 HEXB STAT1 CBR1 MYL9 APOBEC2 NIT1 SDHAF2 NDUFB2 GSTM4 ATRAID MGP GSK3B MRPS11 MACROD1 COL18A1 PSMC6 SAFB RPS4X SH3BGRL3 EIF2A TMEM91 PLIN3 RTCA STMN1 PDCD5 PLG NDUFB4 ECT2 CYB5R1 EFTUD2 ME2 COPS4 SNU13 RBX1 HARS1 RAB5C CAST SERBP1 IRF2BP2 SUGT1 HADH SNRPA PDIA6 MRPS26 PUF60 NDUFV3 HSPH1 RPL34 TOP2A ANK3 CTPS1 GSTM1 FH NDUFA10 CLIP1 MYL5 RPS15 NDRG4 H1-4 HSPB7 COL5A2 HSPA2 HNRNPH1 RPS18 ANP32B TRAP1 GADD45GIP1 LASP1 SNRPD1 NHERF2 LARS1 HYPK COX5B PGLS ADIRF TSLIG3A EHD1 CKB SLC29A1 GABARAPL2 NCOR2 WRN HNRNPA3 CCDC47 SRSF9 ACAD8 ADSS1 HSPB6 MT-CO1 SSR1 TNS1 HIBADH EVI5L MT-ATP8 BAG3 TMEM43 PARK7 UQCRQ HMGN1 TCP1 SAMM50 LMNB2 C8B AKR1C1 MRPL20 SSR4 NDUFAF5 ECHDC1 NFS1 ETFA EZR YTHDF2 DMD CNP PFAS RBMX PRKDC MRPS35 SCCPDH AKR1B1 LTA4H ACO1 GBE1 ATL3 RPN1 NTMT1 PPP1R12B CACYBP CHD4 MCM4 NME3 UBQLN2 TAGLN AGK TMEM245 FBLN5 MARCHF5 CZIB IGF2R EIF4EBP1 RECQL NPM1 DYNC1LI1 SURF4 POPDC2 VWA1 SPCS2 VBP1 PPP1CC GC ALDH3A2 CAP2 NAXE PCBP1 RBM28 NAT10 TMED4 NAA15 NUP155 SYNPO SAR1A LONRF1 NSFL1C VARS1 YARS2 C2 HNRNPM F9 TMEM100 HHATL GSTT2 EEF1A1 HSCB HSPBP1 DNAJA1 SMC4 MPI PPP1R13L PRPF40A COL6A6 MYL2 SIRT3 HSPG2 CAPRIN1 CANX FXR1 IARS1 ADA DYNC1H1 DLD ANXA11 SMU1 RPL10 KRIT1 CAPNS1 H4C12 PNPT1 HNRNPUL1 OGN UQCC2 ARF5 OPA3 PSMD5 ICAM1 KDSR SNRPD2 ABCD3 PYGB EIF2S3 MDH1 HMGB2 GLOD4 CPT2 TRA2B MYH7 NHLRC2 COMT POLR2H SOD2 SLIRP GSTM5 PSMA7 COL1A2 VNN1 FXYD1 CTNNA2 PML SLC25A24 SEC61B RAB35 SDR39U1 BCAT2 SUB1 KRT14 DDX18 HNRNPDL PGM5 DCTN2 CD81 CMAS PTGR2 SMTN GNAS SF3A1 MRPS22 SFXN4 RETSAT MAT2A NT5C1A MTPAP EIF2B1 PEBP1 CD14 PRPF8 CIAPIN1 LETM1 PRKCSH ACADM DYNLT1 TMED7 CHORDC1 TRIM54 ITGA8 MECR PNP HIBCH NUP93 GRK3 RHOT1 GNAI2 G6PD MCUR1 ACTR3 CTNNA3 CPT1A YBX3 PRKACA ELOC CAPG ARCN1 ATPAF2 RPS23 VPS4A GRSF1 CAPZB MYBBP1A RAB18 MTPN SGCG MCM7 PLP2 ATP2A2 ACADS GOLT1B PITRM1 WDR77 TM4SF1 CTTN OXA1L LGALS3 COX20 COX4I1 CNDP2 SUPT16H FABP4 SLC25A3 PAICS GPX4 DDX6 HNRNPD PAK1 WDR1 TPM1 AGPS CPNE3 CAMK2D RAB1B APPL1 HSDL2 ACO2 RPS3 ATP5PO CMC2 ACTN1 TECRL MRPL53 LMNA BUB3 CDV3 CUL5 RRAS2 MLYCD COL4A2 TXN PCBP2 PCCB SPTB POLDIP2 PKM NDUFA6 MYBPC3 ADSL GPI SERPIND1 H1-0 ITIH2 ACOT2 PTPA CLPB LEMD2 FUNDC2 CTR9 COPS2 IMMT COQ10A MDH2 COL1A1 RAB2A MAOA PAFAH1B1 MRPL15 DHODH PPP1R12A ACOT9 PGAM5 SEPTIN9 SCFD1 TARDBP RPL35A DHRS1 UQCC1 FDPS HAGH ANKRD50 CTSD ECPAS TPI1 YWHAE EIF1AY PPM1A PTGES3 EEA1 PXN OPLAH SLC7A5 XIRP1 EIF4G1 PRKAB2 PHKA1 CNN1 ATIC EPS15L1 TMEM256 CAB39 TMED10 C9 PSMD1 COL12A1 GNPDA1 NRAP OXSR1 EPHX1 MIPEP PSMD14 COX17 SIAE GLUD1 PSMD8 GJA1 HBA2 DHX9 CDS2 GLYR1 RPL30 DNM2 EIF3C ITIH4 FGF1 MCAM A2M ENSA SRRT PPA1 ADAM10 PSME3 PARP1 MOB4 GK CORO1B PDLIM5 CCDC141 DNAJC11 USP9X CYP27A1 ANP32A PACSIN3 IDH3G MYL1 DDAH1 CD276 MYL11 DRG1 HM13 ZC3H15 NCAM1 PRXL2A GSTM2 RAC1 EWSR1 EPRS1 TBCB NDUFS2 COX5A FAU PDK1 CSNK2B NEBL RTN4 MRPL22 ZCWPW1 MLIP ABCB7 TIMM13 EIF3M SSPN MRPL18 ABHD16A DNPEP HMGA1 UBE2V1 TXNDC5 FLYWCH2 MGARP PLOD2 COL15A1 CD63 SLC35B2 ATAD3A PLN TUBA4B HPRT1 TJP2 CORO6 ERLIN2 ESD PDE3A AIP PSMB7 MRPL47 DYNC1LI2 VPS25 ACTA2 STXBP3 PIGY NAGA STOML2 PSMG2 USP14 PBLD COX6B1 RBM3 FIS1 CHMP7 POR NUDT5 PRMT1 DMAC1 PSMG1 C4A FABP3 GHITM DBI MCEE GLS AK2 ALDH5A1 OAS1 NDUFB6 CNRIP1 RPL7 TXN2 HBB DMAC2L NDRG2 RTCB UMPS ACTG2 IFITM1 NAP1L1 NAGK PDCD6 PHKB RPL31 HNRNPK CAPZA1 BOLA2 UCHL3 MFN2 RDX HSD17B10 FASN QRSL1 TUFM YWHAZ ABHD14B PTPMT1 EIF3G LAMA4 SLC25A20 TRIP13 CFHR5 RPS20 LARP1 TAF6 HSP90AB1 ACSS1 UGDH FBH1 COX6C UCHL1 MYH11 ABCB6 CTNND1 NDUFB11 EIF5A BCL2L13 CD59 OGDH HMGN3 PHPT1 TMEM47 PDPR MTDH NDUFA3 ARPC3 CLTA PSMC4 FBLN2 BLVRA MSRB2 ARPC1A HSPA4 ATP6V0D1 SOD3 IST1 PHB2 P4HA2 PGK1 HINT1 CLPP RALY SF3B2 NIPSNAP2 PPP5C GNB2 GMPS HAUS6 SH3GLB1 NDUFA13 LIMS1 PARVB CRYM YWHAH SLC25A4 EIF5 HNRNPU GALK2 NDUFS1 GOT2 HNRNPF CBR4 UBR4 IFI16 YWHAG RTN4IP1 CD36 CFL1 FNTA UBAP2L PPM1G FN3K DHRS7 SSRP1 NDUFAF4 RGN HSPA9 GLRX3 GOT1 PCYT2 SDHA ATP5MK MYO1C ADD1 ARID5A MRPL9 PNN ATP12A ENDOG TAOK1 RAD23B PPA2 LACTB2 PSMD7 CACNA2D1 CSDE1 TRAPPC6B HSPA5 UBA1 PDCD6IP API5 MPO HDHD2 FUNDC1 PEA15 PSMA5 NDUFA7 WFS1 PSMC2 THY1 TXNRD2 HSD17B4 ESYT1 NDUFV1 MAPRE1 BCO2 MRPS5 AAMDC GYS1 NUCLEOLIN UNC45B COPB2 SLC3A2 AARS1 MFF SPTBN1 PERM1 TSPO SLC39A14 TIMMDC1 SRI DYSF PGM2 NUMA1 SRP68 AGL DCTN1 ATP5PD VPS35 PFDN2 PPFIBP1 PSMD2 AKR1A1 DST PGRMC2 VCP GSPT1 COPS8 USP15 COPE ISOC1 RRBP1 AP2A1 H2AC20 ACTR1A VDAC3 LMCD1 TOM1 SORBS2 ALDH1A1 SNRPF ACAA1 GART FXN ERP29 MYO18B MT-ND6 P4HB YWHAQ TRNT1 AP1B1 RCN1 PLEC SSBP1 TMEM143 TUBA8 OXNAD1 SYNM CMBL CARS2 RPL3L TOMM22 EIF4A3 ACTB UQCRC2 ATOX1 DNAJA3 SNX1 IBA57 IFIT1 ERH ZNF529 PADI6 CCT3 HSPB1 NACA RPL9 CAVIN4 FHL2 COG3 PARL CAVIN3 ALDOC MGST2 SNX2 ANXA3 GANAB THRAP3 SDHB SQOR RER1 SLC27A1 BCLAF1 PTBP1 TMX3 ECI1 GSTM3 CRYAB EML2 PSAP S100A1 RARS1 KPNB1 MT-ND2 MT-ND5 TPM3 AIFM1 TARS1 MYOM1 SEPTIN11 DZIP1L EPM2AIP1 FHL1 NOP58 BDH2 HNRNPH2 RAB4A CPSF6 XPO1 LSM12 ENO2 GFM1 CAMK2B GLIPR2 ITGB1BP2 EIF3E FARSB CCT7 VAMP7 FGA UBQLN1 SYNGR3 SF1 DNAJA4 SRSF2 PTGR1 COPS7A MRPL23 PRAF2 AASDHPPT SPEG PIN4 SMIM20 SERPINA1 CTSF SRSF6 RSL1D1 NIPSNAP3B MYH4
Column: aging-17-206261-s004.xlsx-proteinGroups-Unnamed_2

Genes (40): TMEM126B SAA1 MT-ND3 PHKG1 ORM1 C3 SERPINA3 RAB12 APOH GPX3 DCN ABHD14B EIF3B ATP5PF ATP6V0A1 DCXR SERPINA1 DPT LUM COL6A1 RAE1 COL6A3 SNF8 NNMT SPARCL1 PLIN5 ARHGDIB FLNA GPT2 TMT1A ITIH4 GC COMT VWF SRSF9 ADIRF NIT1 DYNLT1 AKR1B10 COG3
Column: aging-17-206261-s004.xlsx-联合分析-OBvsCON-Gene_Name

Paper: PMC12245199
